Source: Rummagene, which extracts columns of genes from supplementary tables. Genes are given as human symbols even where the study used another organism, and not in the table's order.

Genes (2151): ASIC1, ENSA, ACTN1, PLXNA2, ABHD10, ABCB8, SLC39A8, RPS26, GSN, LCLAT1, PSMD1, TCERG1, MTHFD2, EIF2B5, ZNF579, EIF4E, GNE, TMEM51, CRABP1, NSD2, PBRM1, RPS3, CLN3, PSMD8, MRPL20, POLR1C, PAN3, DDX49, SORL1, NAPRT, MACO1, TRMU, WDR13, CENPQ, URI1, RPA3, MTOR, NENF, NAP1L1, SYNE3, KIF15, BUD13, STT3B, KIF23, RAB39A, HMBOX1, UBA5, SYP, DNAJB6, CA2, GLRX5, CMIP, SNX7, VTI1B, CNTROB, ARPC3, PLXNA1, CMSS1, LMAN2L, RPL27, DCX, TMX2, BECN1, REEP5, ACSL1, RBFOX2, RINT1, POLR2C, ARL6IP5, DNAJC21, CSRP2, CEP97, ANKLE2, APC, PSMD11, KMT2C, VPS51, RBM14-RBM4, ICAM2, ASF1A, NSMCE2, NAT14, FXYD6, MCCC2, AGPAT3, TACSTD2, ELAVL4, COX14, AKR1C3, NPM1, TFG, ACADM, WDR41, SPINT2, BRD1, INO80, POLR3D, GLE1, CAPN1, AIMP2, NDUFS7, GFPT1, SDHB, ALDH3A2, PTRHD1, GDI1, ISCA2, PUM1, RETREG2, MRPL58, CCNB2, DLGAP4, RRS1, NUP54, TCP1, FDPS, ZNF3, STAG1, CENPN, KMT5C, AP1S1, HSPB1, NAALAD2, PLP2, GCSH, RPL21, FMNL1, RNPS1, GK, ABCD2, TAOK2, RNF17, LIN7C, WDR89, PNP, PDK3, GLMN, WDR1, PLXNA4, POLDIP3, WDR5, ANXA6, ZC3H18, SRCAP, DIMT1, TMEM11, TSC2, TUBA1A, TEFM, VPS45, CHST3, H2AZ2, SSR1, PCDH1, C12orf43, C1orf50, BET1L, ARVCF, ADAM10, CDH10, C1orf35, CTSB, MED28, UTP11, DHRS7B, LRCH2, PPP2R5E, CNTNAP5, ALDH9A1, ZC3H7B, REPS1, BEND3, MRPS26, CPT2, SLC30A7, ITGB5, TATDN1, BCLAF1, NAPA, COMMD9, JAK1, TFEB, MARCKSL1, ARFGAP1, SANBR, GSPT2, CIP2A, FLNA, CNOT6, ZNF318, ERP29, TRMT61A, MIX23, CHMP4A, NUB1, SENP5, FAM171B, MAN2A1, PDE2A, SCFD2, GINS4, EIF4A3, ATG3, APH1A, RAC2, AADAT, UFSP2, CORO1C, RECQL5, QRSL1, NDUFA1, MRPL43, CORO1B, CCZ1, RAB3GAP1, ECSIT, KHDRBS1, ELF2, GNG2, EIF5, MNT, OGT, TOM1L2, CTNNA2, VRK1, RABGAP1, ELOA, PDRG1, ACAD10, ATRX, COL4A3, PDHA1, MYH14, EIF3H, DUSP3, TBC1D30, ESD, DUS2, CLK3, PSAP, PRUNE1, BLVRB, ARMC1, CTNNBL1, NGRN, XPNPEP3, USO1, ATP2B2, DISP2, NDUFC2, APEH, TOGARAM2, PDS5B, TXN, RHOG, RELL1, PRTFDC1, GOLT1B, SPATS2, HSPH1, TRAF2, OPA1, CUL4A, SCAPER, GADD45GIP1, LIMCH1, MICOS13, LPCAT4, SLC38A12, PI4K2B, ATP5F1C, ADIPOR1, HAND2, CEP128, NES, SERF2, PUM3, SELENOT, MYG1, MRE11, CAMKV, KRT35, GPX4, AGO2, SSB, TMX3, SLX9, SDE2, PHPT1, REXO1, RPS10, SEC63, CERS2, SYAP1, CD276, BSG, MRPS9, EFNA1, SOAT1, CEP152, PDZD8, ETF1, BET1, TMEM165, NSMCE4A, L1CAM, TRMT6, TIMM8A, PSMA1, SELENOF, ATOX1, PPME1, HDHD5, WDR62, BICRA, EMC10, MAK16, CHLSN, HNRNPUL1, UBTF, RHOT2, GANAB, IMPDH2, GATD3, COA7, TUBB6, CLCC1, APOB, KLC2, RALGAPB, GTF2IRD1, GEMIN8, RFC2, RAB11A, METTL3, CHIC2, MPRIP, CAV1, SSU72, MTPAP, GPAM, RFC3, SSH1, STRAP, KMT2D, NUDCD2, DNAAF5, PPP2R5C, EMD, CNST, IGF1R, ACTL6A, EXOC7, AP2A1, ZNF536, BUD31, KIF4A, MYO9B, HINT3, CHKA, TMEM108, NUP205, YBX3, CHTF18, ZNF384, LARP4B, CAPN2, SLC35B2, CERS1, BCAM, EMC8, TRIM65, SYNPO2, GSTP1, PCBD2, DRAP1, NRF1, DYNLRB1, IDH3G, ARID3A, NELFCD, HNRNPH1, SCAI, RFX7, CDK19, RAB35, LIFR, RHBDD1, ATPAF2, CRYGD, SH3GLB1, SH3GL1, ENDOG, INCENP, SLC16A7, STRN3, SUMF2, NT5C3A, SCO1, ADAM17, SLIRP, NFAT5, BCAR1, PKP4, EIF4EBP2, NOL4L, MAP2, ALG5, LRCH4, TUBA4A, LRP11, ACOT9, OTULIN, ANKIB1, STX2, NDUFAF7, ZNHIT6, CLIC3, MLLT10, GPM6B, SCN3B, ZNF326, CHAF1B, VIRMA, PCDH17, SEC22A, EXOSC7, PRSS12, CD47, UBE2Q1, MCRS1, SMARCB1, PLPPR5, TRIM24, PTBP1, TRNAU1AP, GNAI1, CHCHD3, PLEKHO1, PDZRN3, METAP2, CHEK1, COIL, CHGA, FXR1, NUDT9, SERPINH1, ALMS1, APOA5, RAB7A, DDI2, SLC29A1, HAND1, PRRC2C, PAPSS2, RPS6KB1, ATF6, GEMIN5, PANK2, CIAO2B, IGSF3, GPI, COX16, SMC5, MRPL22, VPS29, CADM2, PQBP1, DDX3X, EFHD2, NCDN, SFN, POLR2A, ARHGEF18, MRPL4, SYNM, NDUFB5, PPIL3, ADSS2, MRPS11, MRPL14, PRPSAP2, ATP5F1D, TES, MAN1B1, PTPMT1, MAP4K3, CEBPB, HADH, STT3A, ATP1B1, PNISR, RAP2C, SYNE1, ADGRB3, FER, RPL14, HMGB2, SULT2B1, PMS2, HNRNPA0, NUDT1, CIAO2A, SCAMP2, STX6, CHMP2B, CTNND1, DDOST, VIM, CST3, CIAO1, CALU, PA2G4, HMGCS1, CASK, DNAJC5, PHF8, PRKAA1, TCF4, PUM2, RAB4A, TRAPPC3, STXBP1, ZNF512B, SLTM, PRSS8, KCTD5, RHOA, APOOL, BAG2, GFM2, SMAD2, CARS2, PANX1, DHX35, STARD3NL, PIGS, APLP2, PEX14, CRAT, NOLC1, CPPED1, PCMT1, SLC18A3, KIF20A, CD44, ELMO2, COX4I1, CAPN15, PRPH, KIF2A, KIF26B, SNX27, PPP1CB, EDEM3, BCL2L1, SON, PDIA6, MAP1B, DNAJC30, DIAPH3, ABHD17C, NOP10, USP39, DAD1, GNAQ, AKAP5, GIGYF1, RCL1, AHDC1, MSI2, LRPAP1, FADS1, ADCY9, ADAMTS4, RALBP1, RRM1, CDC40, NTHL1, KLHL7, YTHDF2, SYMPK, DTYMK, TMED9, PRKD3, SUZ12, PIGX, TST, HAUS1, SRSF4, ATAD1, RBBP5, ODF2, MED16, PDSS1, TAX1BP3, DDRGK1, EPC1, ZNF706, DNAJC1, EIF3J, AK2, SLC38A10, CYP20A1, PDIA4, GOSR1, DERL2, SLC1A5, C5orf24, ATP5ME, OSBPL6, FNDC3A, PTPN13, TBC1D20, TJP2, H2AX, JMJD6, DUS1L, RETREG3, EDC4, PTK7, PSAT1, ASNS, ERGIC2, DHODH, ATL1, TMEM115, MRPL37, NOL11, ZCCHC10, SNAPIN, SIPA1L1, ZC3H4, LAP3, TCEA1, GBE1, GRWD1, MRTFB, ELMOD2, FKBP15, CALML5, CCDC9, MBOAT2, C1orf198, MRPS24, ILF3, LUZP1, GRPEL2, FYTTD1, ITPK1, OSBPL1A, PCNP, LSM7, MELK, KATNB1, DDR2, GNPDA1, ATP6V1C1, ICA1, NUCLEOLIN, SEL1L, PCLO, RABEP2, SNRNP40, PMS1, DOHH, EMC4, PABPC1, SLC25A6, PPA2, SRSF5, GLIPR2, UBE2N, PLS1, RBX1, ECT2, TBC1D4, HS6ST1, EPCAM, MRPS15, MARK3, ERO1A, PHF14, LINS1, SRPRA, PPHLN1, DSTN, GNPTAB, PNPLA8, RBM15B, CEP85, LMAN1, CCNYL1, HIBADH, L3MBTL2, DPP3, UBE2T, MAP2K1, NELFA, ITGA1, NDUFAB1, SPRED2, WDR48, PRMT5, BCLAF3, PARP16, QKI, BPHL, ZW10, MEAK7, PRCP, PNPLA6, AKR1B1, NOMO1, MYOM1, ALDH1L2, SULT1A1, BRWD1, RPUSD3, BRD2, SOS1, CSTF3, UBA6, HEXIM1, IDH2, CPSF7, NDUFS1, NT5C, BLOC1S1, HID1, CAPG, GLCE, RPL11, LNPK, COA4, PRDX3, GOLM1, UBE2L3, ANXA3, NUP210, CARM1, PLPBP, RAB31, YTHDC2, CBFA2T2, HSDL2, ACSL4, TFCP2, GRK6, POGK, C2CD2L, GLRX3, CLU, RCN2, RPL23, DARS2, TFAP2B, CEP250, DCUN1D3, MRPL27, RAB8A, DHX9, PMVK, GATAD2A, NUSAP1, ARFGAP3, PELP1, PALM3, HNRNPH3, RPAP3, CABIN1, UNC119B, NHERF1, SHD, MCM10, PRNP, CPNE3, WWC2, CD46, TECR, PINX1, PRAF2, CCNA2, APOO, CBX3, TSC22D2, USP54, CDC42EP4, KCMF1, TMOD1, CACNA2D2, IDE, PIGM, VAPA, SLC25A12, CYB5R3, ARMC6, PRRC2A, CMTR1, TTC4, SNRPB2, XRN2, NPR2, HSD17B12, TFPT, PMPCA, MTCL3, CCDC85C, GSE1, IMMT, PRKAB2, MTPN, PPP1R8, MFN2, TMUB1, SMARCD2, CIRBP, MRPL42, PCF11, RPS5, TBX2, NDUFS6, EPHX1, DBN1, AK1, SMIM19, NDUFA13, ARHGEF26, HNRNPCL1, HECTD1, EPPK1, PIEZO1, UIMC1, STK39, DCAF7, GNA13, MAP1A, TSLIG3A, TNRC6B, KRT8, PHLDB1, CLGN, PLXDC2, P3H3, NXT1, FAM193A, CTHRC1, ATAD5, HSDL1, SRSF12, C12orf75, ME2, PCK2, PPP2R1A, MRGBP, YJU2, PDIA3, GOLGA7, GZF1, TXNRD2, POMT2, ARL13B, ATP11A, SMNDC1, KIF1A, ANK3, CMTM4, TENM4, SPTLC1, ATXN3, CELF4, SRSF3, CNTNAP1, PHYHIPL, PNPLA2, SGF29, CNOT7, SLC9A6, CERS6, RPS9, MGME1, GARS1, RANGAP1, RASA3, OGDHL, GSTM2, MRPL54, GSR, ACBD3, IGF2R, TIMM44, IGBP1, CXADR, STK4, COL6A2, VEZF1, PITPNB, SMAP2, COLGALT1, SPTA1, BCKDHA, KIAA0319L, TXNL4A, DLG1, ADCYAP1R1, STX8, LRIG3, NMNAT2, PISD, DHX33, EPB41L5, PYCARD, SAR1B, THSD7A, YBX1, POFUT1, UBE3A, MTDH, TFAM, SPATA12, SINHCAF, RAB3A, RCOR2, MUC1, LLPH, PGAP1, GPATCH1, CD2BP2, UBXN7, NHEJ1, NEDD1, SCAF1, SYT11, BICD2, STIM1, SCARF2, INPP5K, FXN, P4HA1, ARL6IP4, HADHA, RUNDC3A, NPAT, GOLGA4, FAT2, DRG1, SSR4, USP33, GFUS, TMPO, GRPEL1, TMEM38B, LYRM4, KPNA3, RBM3, HS1BP3, LSM14B, TMEM214, SNRPG, HMGN2, MIPEP, FSD1, CHMP5, ATP6V1E1, LANCL2, NDUFA12, ARFGAP2, UNC5B, INTS7, CYSTM1, ANXA1, TP53BP1, IST1, RPL30, RPS11, TOLLIP, GALNT13, SLC7A14, GOLGA1, GCA, EIF3K, BRI3BP, SMPD4, LONP1, MED12, ZHX1, SF3A2, TET2, CNBP, ATXN2L, LANCL1, FARP1, FLVCR1, PTGES2, SIRT6, ARHGEF17, MTG2, WDR18, PPWD1, NFU1, PLIN2, RAB1A, LMO7, VPS50, COASY, DYNC1I2, CLPB, LRPPRC, STARD10, ZNF462, HMMR, GRID1, UBP1, NFASC, NEMF, DROSHA, CHGB, ZNF106, CDCA3, VPS72, HSD17B4, GLOD4, RIOK1, UQCC5, POLR1F, SCYL2, OXNAD1, GLB1L2, LMBRD1, ABHD6, CMBL, TSG101, CEP131, BOLA2B, FBXO45, IL13RA2, PRMT7, TENT4B, FH, EHD2, ARHGAP5, UCKL1, JAM3, CTNND2, PODXL2, B4GALNT1, NUP62, RPL9, RNF169, WASL, WASHC2A, POMK, MCM6, SCCPDH, ALDH16A1, IVD, TMEM143, MTFP1, TH, BRD4, ECHDC1, RBFA, MTR, YWHAZ, NAA10, PPIH, ELOB, RAB10, GSDME, DPYSL4, HNRNPF, TRAFD1, CAPRIN1, ZC3H13, BTN2A1, TOMM40, RABGAP1L, PPP4R3A, TRIP13, S100A11, MTERF3, CLASRP, MYDGF, LGALS3, GNPAT, H1-0, QNG1, RPS12, TRIM56, CHCHD4, VAMP2, PUSL1, PSMB4, POLR2B, PPA1, IKBIP, HTRA2, SRP19, ARHGEF10, AIF1L, MCC, SLC35F6, RPL36AL, YY1, MAP1S, NCR3LG1, ATXN2, VPS13A, ATM, PXN, GPX1, PDE4DIP, ZFYVE9, RPAP1, CNNM3, DDX55, HAUS3, CRYZL1, CREBBP, USP15, ORC3, FADS2, CDKN2AIP, RPRD2, PALD1, KIF26A, EIF3M, AP2S1, ZDHHC17, LAMTOR1, ZNF629, RFTN1, PPIF, PRKCD, HBA2, CKAP5, ICE1, SRP14, FANCA, UPF3B, CPNE4, YEATS4, MTHFD1L, EPN2, DCBLD1, AFP, NDUFAF1, SF3B4, SAMM50, FAF2, KDM2B, PDIA5, VDAC1, YARS2, QSER1, EXOC3, EIF2S1, NCAPH2, WDR26, HNRNPC, UROD, TTC19, PPIE, ARMH3, EHD4, COPS3, EHMT1, TUBB4B, SYNGR1, LYPLA1, CLPTM1, AGTRAP, CNTFR, SNRPA, NFYB, NOC3L, NDUFAF4, TMA16, AFG2B, ZFHX3, IFI27L2, RPL8, RPL10, ENTR1, GLS, PIEZO2, MRPS7, ACE, TCF3, DYNC1LI2, SLC6A2, MBD2, ZFR, DNAJA1, CEP78, ARHGAP21, HECTD4, MBOAT7, SLC39A6, SLC35G2, UMPS, MKI67, PIGU, CHD6, FIP1L1, LDHA, RTF2, TMEM123, TRUB2, GPD1L, UQCR10, NECAP1, MTCH1, CELSR2, TMED2, EGLN1, TMTC3, DECR1, PHRF1, ATP5MC1, JAM2, MAP6, ITCH, WTAP, CDK5RAP3, CDK12, SMC4, ANAPC5, SLC26A2, RNH1, BRIX1, STX1A, TSPAN8, ARHGDIA, GABRB3, WDFY1, NDUFB8, TOR1B, RPS4X, ANXA4, BRK1, OCIAD1, MARS2, MLF2, NCKAP1, PPM1B, ZNF800, ACAD8, NCOR1, PDE4B, SYNPO, CAPZA2, NIPA1, DNAJC16, DYNC1LI1, SUCLG2, GON4L, FASTKD4, ADNP2, SLC30A6, CDK2, COX18, CCDC50, P4HB, MESD, TTC28, SLC10A4, TDP2, HEATR5B, LYRM7, USE1, HARS2, XPO4, GRAMD1A, SYNJ2BP, BICD1, ATRIP, WDR82, RCOR3, ATP6V1A, SPIRE1, CETN3, FLOT2, SQSTM1, RPA1, CYB5A, SMARCC1, NCEH1, MARCHF5, ATP2A2, EPB41L1, STMN1, EP400, BRPF3, SNIP1, RPRD1B, CDK5RAP1, TMEM126A, NOC2L, ZDHHC7, MOV10, EZR, MRPL13, TMED4, TBCD, CENPX, KHDRBS3, HSPA9, MIA2, POR, TARBP2, NCAPG, RDH14, CEP170, ISCA1, AHCY, GET4, CDC27, TACC2, DAAM2, STX5, SCD5, IDH3A, DCPH1, METTL17, MRPS17, CKB, TADA3, BROX, CAB39, SNX3, NIF3L1, USP7, CDC123, NAA15, CPOX, ITM2C, IRF2BPL, PLOD1, GABRA1, CLCN3, ARL6IP6, POT1, NUMA1, TMED8, GDPD3, PITRM1, THRAP3, SRP72, COX5B, UBE2D2, APBA2, CTDSP1, ACAD11, PIGK, CSNK2A2, SKA2, TCOF1, ENDOD1, RSBN1, CTR9, TMEM131, POLD3, CNPY3, CENPH, NUP42, SLC27A4, STMN2, POLR3K, DDX42, RPL10A, MDP1, ESF1, LUC7L, RBM7, PHOX2B, C15orf40, PPP6R1, MCM3AP, GRK2, RPS27A, NCAPG2, SLC2A1, TAOK1, FOSL2, SRC, LSAMP, LLGL2, DBT, PFN1, SMG6, C1orf21, RO60, ALKBH2, ARL8A, CALR, CLPX, TERF1, KCTD10, RPL15, EXOSC3, DNAJC19, SORCS1, NUP50, CLCN5, CLSTN1, ADCY3, COQ6, MRPL50, EWSR1, PSMC6, DCTN3, PRCC, NDUFB3, RALGAPA1, CAMLG, LRRIQ1, FBXL20, TOMM20, BOP1, SRSF6, LGALS3BP, TSN, EIF2B2, AACS, AGR3, TOMM40L, UBAP1, DPP6, WASF2, TFB2M, RAPGEF6, PDIA2, EEF1D, POLR2D, CARMIL1, MRPS23, RLF, TXNDC5, NAGK, RAB11FIP1, NFYC, ADK, MICU3, RANBP9, PFAS, TOR3A, CNOT12, C1QBP, SMG1, SPATS2L, PPP3CA, NIT2, NUP58, PHC2, FKBP14, PGM1, TERF2, HSD17B11, TMSB4X, TRA2A, TMEM245, SMPD3, THYN1, ATG13, AHCYL1, CAMSAP1, NAA35, RAB9A, ARFGEF1, RAMAC, TCHH, NIFK, SLC6A15, HSCB, RALY, NME6, CAAP1, NDUFS8, TTC5, RAB30, GSTZ1, HDHD3, HAX1, CRYZ, ASH1L, MRPL47, SNAP29, TUBB3, LEO1, SBNO1, DCP1B, CKS1B, UQCC1, SUGCT, EXOSC2, HDAC2, SNAP23, RELN, SUPT16H, SPEN, DNAJA2, PSME2, PCYOX1L, SLC25A24, SFSWAP, RIMS2, PSMC4, NDUFB10, COA3, TRIM3, WIZ, TRAF4, HCFC1, PAPSS1, PSMF1, LEMD3, NUP155, PRKAR1A, NTM, VBP1, LRRC41, PTCD3, ACIN1, REXO2, EZH2, LZTS1, SGTB, NIPSNAP3A, GNB1, PGRMC2, VAMP8, ANLN, ATL3, KNL1, KRT19, MRPS14, PTPN9, PSMD13, CLINT1, PPIB, STXBP5, RPS15, NSL1, KIF5B, GRN, FAM177A1, ABCC1, AP3B2, PSMD4, PCID2, NELFB, TRUB1, DMXL2, TIMM29, POLR2G, MMP2, VAPB, DGCR8, LPCAT1, PPIA, PON2, KANSL3, TIMMDC1, POLA1, UBAP2, CIZ1, SAP18, KRT18, UCHL1, WNK1, TRABD, KIDINS220, UQCC4, CS, PJA2, SF3A1, PPID, ZBTB7A, CDK9, MPG, GAL, VPS53, DDX47, EAPP, POTEI, PHB2, FAM3C, HAUS5, MMP1, RAB27A, ZNF644, DPF2, GFRA1, RAP1GDS1, PCM1, METTL15, CETN2, RNF2, CCP110, LRP8, CRABP2, TMEM192, POLR1B, POMT1, KYNU, CSRP1, TEX264, ENGASE, SLC11A2, SGPL1, EEF1B2, C2orf69, SMG5, YPEL5, RRBP1, RNF20, PGRMC1, TBC1D31, PPP1R9A, DNA2, ALB, NEFH, ATAD2B, SELENOS, HPS3, GBF1, FTO, SPAST, TMEM119, MAPK8IP3, GSK3A, AASS, ATP5PB, ITGB3BP, CDK11A, SUPT7L, GET3, PRDM2, GID8, SGSH, TBK1, PKM, ARIH1, MYO6, SYN1, MRPS25, TRAF5, DDX27, SMIM8, COTL1, SLC4A8, CROCC2, VLDLR, COMT, RBM15, SNX1, FTSJ1, TOR1A, PPOX, STK26, MXRA7, TTR, DNM1, RPS6KA3, FNBP1, TRIAP1, SH3BP4, GYS1, MARS1, NUP37, ZFHX4, NF2, CDCA8, PIGQ, ETNK1, AKR1C2, UGDH, PIK3C3, RPL35A, TMEM222, LARP1, ACAT1, INO80C, LAMP5, DBNL, SLC39A14, XRCC6, RBM39, PACSIN2, BCAP29, CTU1, CAMSAP2, BCAS2, MAGED2, RBBP7, GPC2, MAGED1, SEC61A1, B3GALT6, ANAPC10, BRD3, ISY1, STRA6, CHD7, GLYR1, RPL18A, TNRC6A, USP37, MICU1, CCT6A, WDR36, APPL1, ACADSB, ILK, GEMIN6, MRRF, CKS2, RAB5B, SSR3, DDC, COL22A1, RUNX1T1, WDR12, PALS2, DIDO1, SYT1, NBAS, SCARA3, NAA40, CHID1, NSDHL, PCYT2, PPP1R14B, SP3, PLEKHG3, SLC4A2, GNPNAT1, APLP1, TRAP1, LIMD2, AP1AR, IFT74, BGN, ATCAY, RPLP0, MACF1, RYBP, RFC4, MOGS, KIF5C, PNKD, RPL13A, PRMT1, TANC2, LDLR, VEZT, PPAN, ELAVL1, NSG1, INTS1, DDX51, BMERB1, PCDH7, SYTL2, AGL, NCAPD2, MRPL32, NRP1, MAPK1, ZNF451, OAT, COX19, MTFR1L, GULP1, ST13, TRMT1, GSK3B, STAM2, DDX1, ACTG1, OXCT1, A2M, RHEB, NAV1, TMEM87A, NSG2, CFL2, STRIP1, HSD17B7, ANKHD1, GORASP2, TIAL1, CLCN7, SYNCRIP, MAN1A1, LTAP1, MRPL12, NDUFB7, GBA1, CROCC, LAMP1, BLVRA, MVP, KCNQ5, ARAP3, FLNB, HNRNPR, MRPL55, GPALPP1, SYVN1, DIPK2A, GDAP1L1, TOP1, WDCP, THOC1, MOSPD2, LIN28B, RAP2A, NFIB, ABAT, P4HTM, CLEC3B, MON2, ARHGEF1, APP, ADGRL1, EIF2B1, VCAN, MIOS, ZBTB34, ANK2, MECR, FAM114A2, SPCS2, PDPR, BAALC, WDR81, PTBP2, ALYREF, XRN1, ERLIN1, NOPCHAP1, RBM14, MRPL40, EIF3B, NDUFAF5, CPT1A, MTNAP1, CISD2, ZRANB2, ABI2, ITPKA, H2BC13, EIF2S2, EHD3, AMFR, S100A13, C6orf120, PLEKHA5, TIMELESS, UBAC1, ATP6V1D, FEN1, UBE2O, KRT73, HEBP2, RAF1, MADD, SAMHD1, P3H4, STRBP, SCYL1, EIF4H, LSS, MAP2K2, THUMPD3, PELO, ENAH, MYCBP, PDP1, DPM1, TXNDC15, SDF4, FSAF1, IGF2BP1, SLC16A1, SPTBN2, AIP, SLC25A13, DCXR, CUTA, ACOT1, CCDC12, ZCCHC8, SEC16A, NDUFB1, CENPV, LRRC8C, MMGT1, ATP8A1, TAPT1, PPP3CB, MPP2, KRT26, ITGA6, RBBP4, ALG10, SNX13, TMEM209, ILKAP, NEURL4, TFRC, FRMD8, RSAD1, MRPL41, RBM45, NRCAM, ST20-MTHFS, DYNLL1, SAMD1, FADD, HNRNPD, FKBP11, HADHB, RTN3, LYRM1, DHX29, ACTR8, NIPSNAP1, CHST12, ARG2, STARD7, ATP1B3, CYB5B, ARCN1, ARFIP2, GTPBP6, SWAP70, MRPS28, NTMT1, CCT2, CBX1, MLPH, CRIP1, ERLIN2, HNRNPA2B1, AHNAK, ATP2A3, WDR74, MTFMT, CLCN6, KLF13, MRPS22, RNF168, CCT5, TUBG1, USP10, ING1, MICAL3, NPY, IMPDH1, COG5, ZC3HAV1L, NICOL1, EIF6, TAMM41, EXOSC8, UBXN4, SNF8, GCDH, CAMKK1, COQ3, DHCR24, SLC20A2, SNX6, NCOR2, PRKAR2B, CKAP4, NNT, CCDC167, SDC2, ZBTB1, UBN1, ZNF397, TSPAN7, ASPNAT, KPNB1, TWF2, STAT1, CSTF2T, PFKL, RPL23A, GPATCH8, DHTKD1, CCNB1, ZMYM1, MRTO4, ZNF687, GTF2H1, MTERF4, ZNF592, PSMA5, KIF1B, RTN4, HEATR1, CORO2A, UGT3A2, EBAG9, ITGA2, MAPRE2, SNAP25, THAP12, PABPC4, DDX6, IL6ST, EPHB3, KLHL9, TOR1AIP1, PAK1IP1, LONP2, RTEL1, BORCS7, FASN, CCDC86, GGA2, SERINC1, HNRNPA1, MGRN1, RPL4, SGO2, ADRM1, MRPL19, CNNM2, MRPS34, ACBD5, ZCCHC17, MBD3, PSMD9, NDUFB4, THOP1, MED1, RAB26, UFL1, TCF25, GFER, SEC62, MYD88, NSUN4, API5, NIP7, CCDC51, RPS16, ALAD, SARAF, CSTA, BOLA1, WIPF2, ATRN, H1-5, METTL9, GPRIN1, MTRES1, AKAP13, SLC7A5, RPL5, GPD2, CYB5R1, NOAZFP, EIF4A2, WDR75, NUP35, PHB1, ALG1, PTCD1, DSN1, PSMG1, CWC22, CPNE1, MIB1, SDF2L1, PURB, GSPT1, NUP107, ZNF185, NUFIP2, CPNE8, RBMS3, MAP7, NDUFV1, COLEC11, ATP5PD, CCNT1, IPO7, DCP2, MGAT1, COL21A1, ARPC2, C12orf57, PPP6R2, NLN, HEATR5A, NUP85, PTPRS, LAMTOR3, PKMYT1, G3BP1, STIM2, AP3S1, ACADVL, DUSP6, PSMD7, KLC1, SCPEP1, EIF3D, CHERP, SPG7, RPF1, PFDN4, SETD2, PREB, KTN1, FLAD1, CENPB, ZNF622, TASOR, CUL4B, CHD3, LSM8, AFDN, GNAZ, TKT, NAT10, GALNT2, MAT2A, PSMA4, CCDC150, ACTN4, FYN, G6PD, RBMX2, ASS1, RABGGTA, L2HGDH, TP53, THNSL1, SSRP1, DAP3, MRPL39, EXOSC5, SLU7
Column: mmc2.xlsx-Blad1-Unnamed_1
Caption: at both 24 and 48 h when comparing doxycycline-treated with nontreated BE(2)sh MYCN cells (**Table S1**)  Table S1. Proteins Differently Expressed in BE(2)sh MYCN Cells in Response to Doxycycline Treatment (2 μg/mL) Using Cutoff Ratios of 0.7 and 1.4 for Down- and Upregulated Proteins, Respectively, Related to Figures 1 and S1

Paper: PMC6889365 (part 1 of 2)
